Paper: PMC6910187
Gene lists read by software from the paper's tables and supplementary files (Rummagene). Names were converted to human gene symbols, whatever the organism studied; row order is not kept.

Column: ijo-56-01-0069.nxml--Gene
Caption: 61°C for 30 sec. The sequences of primers employed for qPCR are listed in **Table I**  Primers used in quantitative PCRITGA7CD24CD44CD133GAPDHITGA7, integrin α7.
Genes (5): CD44, PROM1, ITGA7, GAPDH, CD24
